Paper: PMC5109647
Gene lists read by software from the paper's tables and supplementary files (Rummagene). Names were converted to human gene symbols, whatever the organism studied; row order is not kept.

Column: 12885_2016_2942_MOESM5_ESM.xls-Table_S2-Symbol
Genes (1334): POLH, PPP5C, VAMP4, PMAIP1, SLC16A7, U2AF2, AP1S2, ZNF277, CXCL2, APOE, SLC44A3, CRYL1, SENP6, C2CD2, SNAP91, IRAK2, LPIN1, SLC46A3, PHF19, CDC6, FDPS, UBR2, ALS2, CCDC92, BRMS1L, PDP1, TRNT1, RAVER2, IL6R, UVSSA, CCDC85C, CCNE2, MYBL2, DLK1, ROBO1, INF2, IFI30, RIT1, NFIL3, METTL21A, SELENOI, C1S, APEX2, LNPEP, SYNE1, UPK1A, NUDT6, ZNF600, EFNA1, CCNF, CYP3A5, UBL3, FOXK2, SPATS2L, LAMA3, TAF9B, PSG3, DPYSL3, PLA2G12A, MAT2A, ZNF804A, SPON2, ADGRG1, ADAT1, DPF3, PCLAF, DENND4A, ARHGAP11A, SCARA3, CYB5B, CTSH, ANTXR2, ETV4, SGK2, TXNIP, STON1, DHFR, POR, DEPDC1B, ELF3, C19orf25, KIZ, ACTB, VWA1, DEPDC1, RDX, ZNF585B, DUSP9, ICAM1, WWTR1, MCM7, ACADL, NFYA, ZNF266, LARP6, IVD, PTPRM, FAM229B, FBXO6, COA1, CAT, ESD, CEACAM1, LIPT1, EPHA7, BEND7, CCN2, BLVRB, SMARCA4, ZNF367, UPP1, POT1, GYG2, EIF2S3, EHD4, SYNCRIP, LACTB2, SLC30A1, CDK12, MYCBP, MTMR11, C1RL, SEPHS1, CAVIN2, GBP3, MR1, YIPF6, NMRK1, IRF1, BSPRY, PLEKHA7, RHOBTB1, RAD51, H2AX, DIP2C, PLEK2, IFITM1, PARD3B, SNRPN, SH2B3, CDH4, STOM, ZNF346, TRPC1, SLC4A2, COL4A4, PKIB, SRPX, BNC2, POLR2L, L3HYPDH, TP53INP1, TBC1D5, VAPB, SLC44A1, FRAT2, ZNF302, EXOSC7, FGL1, SPC24, CMTM4, SLC6A8, CTPS1, PGBD3, KCNT2, C1R, ZNF492, ST6GALNAC2, CDKL3, SFPQ, ANKRD36, XPR1, FOXN3, SMPD1, ITGB4, PRSS35, SAV1, SPIN4, DSP, LRIG3, EPB41, DUSP1, TRIM55, ANKRD10, PARP9, SRM, ITPRIPL2, CCNB1, RTL10, CEP68, PANK1, EPHX1, ARFGEF3, RBCK1, SNRPD1, CENPN, DIAPH1, BEX4, N4BP2L1, AHCYL1, ZFP36, ZNF264, PSG2, PSG9, SLC12A2, SAT1, SLC25A37, CIRBP, AMBP, DAB2, SERPINF2, INTS8, OLFML2B, MAMLD1, CUL4B, QPRT, MAP4K4, RSBN1, C5, DENND4C, DDX3X, VIT, TNFSF10, LGALS3, PSME3, COL4A6, KRABD4, NDRG3, SHC3, DDIT4, BCL7A, CLPTM1, PROS1, LASP1, RPL22L1, ICA1, GDAP1, PSAT1, RFC3, CGNL1, NXPH2, PLPP3, CP, GAL3ST1, RASSF8, SLC19A3, TEAD1, ETV5, PPCDC, TLCD2, B4GALT5, DMXL2, TOP2A, ZNRF1, SULT1C2, HIVEP2, PDSS1, ARAF, TM4SF18, ERP27, LYPLAL1, RAB24, HEBP1, POGLUT3, GINS3, KHNYN, CYP26B1, C16orf46, TPM1, CREB1, HSD17B14, KLC1, TST, PLAC8, RPS15A, SMIM14, FAM171B, GPR176, LIMA1, STK4, NABP1, RRAGD, TAF5L, MCM3, SPATA7, PIGW, YTHDF3, TMEM54, IFI16, TOB1, COTL1, LEPR, UNG, BCAR3, DICER1, RBBP5, ARHGAP18, PTEN, CALM1, TBCCD1, HRAS, IMPA2, P3H4, IFI35, CXCL1, CDS1, ID2, FBXO36, CFB, KIF1C, INO80C, PTPRK, NEGR1, KHK, ZBED2, ST7, HEG1, PITPNA, SBNO1, FRMD4A, BIRC5, SYNE2, ARHGEF10L, IFNGR1, RANBP6, BUB3, DENND2A, HSPA4L, CIP2A, PROCR, NOL9, ARHGEF28, GKAP1, NEXN, FAM89A, MRM2, SMURF2, RPL23, EPHX2, LPAR1, PLIN2, ZNF404, RAB40B, RPP40, HES1, SLC20A2, EPG5, UBR5, MCMBP, ANKRD29, IPO5, ZNF268, SAT2, LONRF3, SHTN1, SUN3, HMOX1, RAB43, NAV1, PSPC1, JAK1, FBXO9, SZRD1, FNBP4, TMEM52B, TRAM2, SLC22A5, CHAC2, SH3BP4, AKIRIN1, CHD2, KITLG, DUSP3, TEDC1, SFRP4, KATNBL1, TLCD4, AKT3, TIMELESS, MOSPD1, DNAJC9, NRP1, SLC17A7, ORC1, SUSD5, ENTPD7, ARHGAP26, SLC16A4, IKBIP, E2F8, CASP2, ARHGEF3, CBX5, SNN, CCL2, CCDC80, TXNL1, ZNF514, ING3, ZNF180, PLAU, GTSE1, LONRF1, LDHB, SLC39A11, CXCL8, FANCG, TES, MYL5, FGG, CDK10, MED22, TNFRSF1A, ARX, NFKBIA, HSP90AB1, IFIT1, STAT5B, LPP, SLC35F5, PPP6C, C6orf52, E2F7, AK4, RBL1, CCDC77, PAK6, SLC17A5, HYLS1, UHRF1, FKRP, ZFP36L2, DRAM2, CDC7, SRD5A3, BLTP2, HSPA4, ARSD, NCAPH2, CD44, GPR107, HLA-DMB, IL6, ZFX, MN1, PHACTR2, CNTNAP1, CDK8, AKR1C2, CAVIN1, COX18, OSMR, EFNA5, DNAJC6, FANCM, AFG2A, GRB7, RAB32, SHMT1, UQCC6, FARP1, AKR1C1, ABCB10, MAP7D2, CAPN7, LUC7L, RAD51C, RHOQ, EIF4E, NCK1, ELP2, NEDD4L, INTS12, GTF2A1, SLC23A1, BHLHE40, SIAE, DCTN1, CSGALNACT1, TRIO, SDC2, CFHR2, PRICKLE1, YLPM1, ANG, BDNF, RAB27B, UBE2QL1, SF3B4, EGLN1, TGFBI, ADAMTS9, TXNRD3, LMO4, ZNF585A, H2AZ2, RFC2, ZNF850, ABHD12, SEPSECS, HEATR5A, ZDHHC18, TFB1M, GBP1, TUBB, AHNAK, MAPRE1, LAMP2, MTHFSD, GSAP, SOD2, DHRS3, ID1, DCBLD1, STAT1, CYB561, DDIAS, PHYH, GLMP, TAGLN, ITGA6, AK2, DDX19A, AGGF1, RNF114, SLC35F6, TMEM245, CLIP4, VMA12, GNPDA1, UBE2C, CXCL6, APOL6, EPS15L1, GLB1, ALDH2, VAT1, PTPN3, CTSC, VPS26B, NFKBIZ, FEN1, CD55, CD24, UCHL1, PPP1R3B, MNT, PPIA, RBM8A, MCUR1, ITPRID2, HNRNPA2B1, CHAMP1, TMEM178A, ARPC4, PFKFB3, ADI1, KLF4, CTNNAL1, TK1, CERS6, SMARCD3, FCGRT, WDR20, MYL9, KLHDC8B, NKX1-1, ADARB1, TMF1, RBM38, KCNH2, ZNF93, COX7B, NDRG1, TLE4, TSPAN33, HNRNPD, SNX30, TMEM167B, ASF1A, BCL3, NDC80, CORO1C, TULP4, MCM9, CRK, PSMC3, CDC5L, THBD, BIRC3, DSCAML1, JUN, OSBPL10, TMEM97, DEPP1, BRIP1, CDCA5, SIK3, MMP24, IER2, CTTN, MKNK2, UMPS, CYBRD1, BCL6, ATF5, NUP50, DNAJC5, NF2, RBPMS, IL17RD, DDX20, SAE1, SREBF1, TMED3, PIKFYVE, RPA1, H2AJ, TCEA2, PLA2G4C, E2F1, CDK6, TSLP, AP3M2, STX3, UBTF, MCM10, KRT80, TPD52L1, STK17A, CCL20, SPX, MAPK1IP1L, TGIF1, TSPAN14, SSH1, KIFC1, DPYD, RILPL1, CENPF, SPRTN, ATXN1, TIMM22, INTU, SMIM19, ARRDC3, BBS1, RAD18, OPN3, DZIP1, POLE, PDZK1IP1, CEP135, SHCBP1, CLU, AGA, SIRPA, POLR3B, PLSCR1, ACOT13, QPCT, RASGEF1A, DFFA, EPRS1, RALB, TMEM45A, SERF2, CENPO, PAPOLA, GINS2, IFI27L2, SPACA9, ZIC1, CTSL, LCORL, PA2G4, HELLS, TPP1, BRD4, TCFL5, ARHGAP5, RASSF4, SIVA1, FZD2, ORC2, SPIDR, MASTL, PGM2L1, C3, ZSCAN21, HNRNPH1, FTL, SPCS3, SLC41A2, TRIM47, MCPH1, SH3YL1, DBT, BKGD, SRSF1, RGS7, DUT, TP53, GOLGA8H, NUTF2, FLII, ALDH4A1, BRWD1, PTP4A1, CLYBL, AP2S1, RAB29, CCNL1, RANGAP1, GRSF1, MCM5, AKAP12, ELFN2, ZNF846, ERBB4, ARSL, ALDH1L1, SATB2, PDGFRL, CREBRF, STK32C, TPX2, N4BP2, PATL1, NUDT21, ADAMTS1, CNOT3, SNTB2, COL27A1, CALD1, EPHA5, APBB2, C6orf120, FANCD2, FBN1, TMEM106B, DNMT1, CD302, PPARA, CENPK, COA6, TAX1BP3, DRAM1, STX17, CNR1, PSMA2, LINGO2, CHST9, USP1, ATRX, PDK4, CPEB2, KIF16B, OTUD1, DYNC2LI1, CENPI, PTPRO, MED30, KALRN, ARID4A, ZWILCH, PABIR2, ZNF326, POLI, ZEB2, PFAS, SSRP1, IFIT2, TFRC, GINS4, CARD8, ABCC3, FOS, CEBPD, GSTM4, NUPR1, TMEM140, MSI2, STARD10, THBS2, PPA2, ZNF467, SPAG4, COXFA4L3, NEU1, NCOA5, SLC44A5, ZNF626, GM2A, OSR1, CLN6, ORAI3, ARPC5, ZNF655, FUS, SNRPE, KCNIP1, LHX9, TEDC2, LMNA, TENT5B, MACO1, MACROD2, MBD5, SLC25A23, JUNB, RIDA, C2orf68, FLNA, FGFR1, TRIOBP, FBRSL1, YIPF2, RFWD3, TRIM7, AQP4, AUNIP, CYS1, CD274, CTSD, ANTXR1, CSE1L, CCPG1, GLS, VLDLR, C14orf132, KLHDC1, CUTC, PHTF2, ELOVL5, CAMK2D, GYS2, TRA2A, IFITM3, DAXX, SOX4, FBXL3, KANK2, DORIP1, PHLDA1, PTGDS, BCL2L11, RAPGEF1, FBXL17, UNC5CL, CORO6, TRAPPC5, SLC25A36, RICTOR, ZWINT, CBX2, DSCC1, ENY2, RBKS, NNMT, CLVS1, NCAPH, ZC3H14, AOPEP, NUP160, DNM1, HLA-E, HNRNPA3, NSMCE2, MAVS, MACROH2A1, STIL, TONSL, SMYD2, PIP4K2A, ERI1, PSMC3IP, COL4A2, LURAP1L, ASS1, UBE2L3, DUSP6, PHLDA2, NCAPD2, GATAD1, ELP6, SNX13, FOXRED1, FLRT3, DST, RABGAP1L, RRP15, MMP7, PAPSS2, YPEL2, SELENOP, FGF5, RELN, RB1CC1, NAA50, NUB1, ZNF331, FBXW7, KDM1A, TMEM8B, MID1IP1, CCND1, NBPF1, DNAJC15, FAM149A, PRKACB, VDAC1, CYB5A, PSMB9, PPM1G, UBE2J1, KIAA1217, SDC4, GPRC5C, PRC1, TRAPPC6A, HNRNPM, RALGPS1, NPC1, FXYD2, PSG6, TMEM187, ZDHHC2, CDK1, UPK1B, GEMIN8, CDT1, ZNF883, CAP2, SMC2, ACOT7, SMG9, PTPRF, NDST1, DBP, SFRP1, PRIM2, UBE2L6, PTGR3, RANBP2, PIR, PHRF1, HLF, DTX3L, CDH6, TPST2, PLXND1, RIN2, MAP3K8, EPAS1, PKD1L2, FBXO42, MAGOHB, ANKS1B, KAT6B, NEK6, ALDH3B1, GALM, DNAJC19, MTARC2, UBB, SUMO1, SLC39A5, ATP2B1, LSM11, GATAD2A, MSRB2, CPQ, RLN2, LEPROT, PER3, MKRN1, SNF8, DIRAS2, NRP2, MANEA, KRCC1, EMID1, ZNF256, PSG1, SCG2, TMPO, EXOSC6, CD40, LHX2, PLAAT4, SOCS3, KIF2C, ANAPC1, PIAS2, PRADC1, ANKRA2, ZNF805, SPP1, CYP1B1, POFUT2, RNF141, AKR1C3, TAF1D, ELK4, BRI3BP, SLC35A3, CDC45, ABCA1, NXPE3, TMEM107, GPR37, SCARB1, AGAP3, CHDH, CHMP2B, LRR1, ZNF557, PAWR, RNASE4, PFDN4, NPNT, ALDH16A1, PXYLP1, C4orf46, PXMP2, NAMPT, AJUBA, IFNA17, CHML, TSGA10, NOL3, MRPS16, UGDH, MCM2, CLN8, HPS3, FANCI, USF3, TSKU, FHIT, TRIP10, AIMP2, SPSB2, ZDHHC3, CFLAR, ACSF2, NCOR2, CDC37, LRP1, AKT2, ARHGAP19, SLC25A16, NMT1, MED1, NOAZFP, CCDC9B, KAT2B, KDM5A, C12orf76, PRDM2, ZNF284, CDV3, VEGFB, PAIP1, MIDN, PHOSPHO2, SELENOM, LTAP1, TFAP2C, SPRING1, MCM4, GPC6, DTL, AFAP1, EGR1, LRP5, SYT15, RRM1, PHAX, PPOX, KRT7, NIPSNAP3A, STIP1, PLD1, PPIF, ZNF836, PRELID1, PSMA5, TMEM237, LBR, SAMD13, OSGIN1, RBM47, CHAF1B, CDC42EP3, FAM149B1, LSM5, PATZ1, NEIL3, C5orf34, TASOR, DHRS11, IL15, EMC10, PSTK, TMEM42, TRAF5, ORC6, ST7L, CAPRIN1, SS18, RBP4, TFAP2B, MAP3K12, SLC35D2, AKR1B10, GCNT2, RABL6, TMLHE, FARSA, CLIP2, LRMDA, LIMK2, ITGB6, MARK4, FBXO28, RBBP8, GRB14, CCND3, LOX, TENM2, RBM4, KRR1, NASP, PLA1A, PRSS23, MCEE, EZH2, CTSB, OLFML2A, NHLRC3, RRM2, STX8, TEX261, ITSN1, PPP3R1, SAC3D1, GBP2, P4HB, ZIC2, PEX11A, LYST, BPNT2, BCHE, RARRES2, FGB, BDH2, WLS, WWC3, CFI, IGFBP2, ERBB3, CCDC50, SPDL1, ETNK1, CYP2R1, ACLY, SYNPO, BMPR2, NFYC, PGAP6, IFI44, RSRP1, GTPBP8, GOSR2, CREB5, TC2N, ISG20, TRIM4, SLC14A1, KCTD20, JAM2, TFPI, TCF19, C15orf40, CERT1, FAM120A, TRIM16, EGFR, ECHS1, PDIK1L, MIS12, TXNDC16, EEF1A2, MELTF, EPC1, FXN, MATCAP2, BHMT2, MAP2K3, FAM241A, NOP56, KIF11, CXXC5, ZKSCAN1, LMNB2, RAN, ATG14, TBC1D1, LIG1, CEBPB, GREM1, CALCOCO2, TXNRD2, SCD, CDH1, CCNE1, ELL2, BAG3, PDLIM3, PDE7B, NCAPG, ARL4D, GMDS, TMEM201, ABCC4, SLC7A1, HOOK1, ATP13A2, ANAPC7, IL1B, FZD5, ATRNL1, SUPT3H, CDC23, TM7SF3, ATAD2, TBKBP1, INAVA, ALYREF, PDE1A, CDADC1, ZFAND5, KBTBD2, ENDOD1, C5orf24, AK5, PLEKHH2, MBTD1, JUP, MYLIP, ZNF83, SUCLG2, SLC7A5, NSL1, LRRFIP1, PRPF38A, IFITM2, SHISA3, ARSI, ZNF329, ANK1, GRWD1, TCIM, EBNA1BP2, PSG5, DIPK1B, NMB, STAU2, TRIM38, KIAA1958, SEC11C, COL1A1, C6orf62, GDPD1, DNAH14, ARSK, ALDH1A1, BAG1, ACAT2, USP12, PPHLN1, MIOS, MRC2, TAP1, SLC25A26, BLTP1, UBE2Z, BUB1B, PDE4D, CFH, BCL2, PADI2, IGFN1, SUN1, CERCAM, PAK1, CSF1, IRF2, FGA, ABCF2, PDLIM5, TTC39A, MROH1, SLC22A3, ASAH1, FAF1, SPTBN1, CENPU, IL32, DDI2, MKI67, ATP2B4, RBIS, SERTAD4, IFRD1, FOXM1, DYNC1H1, TLE1, CTSF, IER5L, KCNJ2, RABIF, BCO1, COMMD4, KCNB1, BTG3, CMTM8, TKT, FZD7, PCMTD1, TSN, RASAL2

Column: 12885_2016_2942_MOESM4_ESM.xls-Table_S1-Symbol
Genes (657): UBA7, CEP15, UBE2Z, ZNF552, MEP1A, SNRNP48, NOAZFP, WWC2, PARPBP, MYO1B, PYCR2, DHX36, TOP6BL, RCC1, CREBZF, PRDM10, MTMR2, GALNT2, PAICS, CXCL6, MICAL2, TAF1D, ITPR1, ACP3, CPAP, DDA1, CENPQ, NUP58, ZNF165, USP31, GPR176, CTTN, THRAP3, PKIB, PPHLN1, CIP2A, SCAF4, PPP4R3B, SP8, REV3L, SCN7A, SLC17A5, TARDBP, DIMT1, BCL2L12, ZMAT3, RELB, THBS1, RBM47, PDE7B, RPL31, TMEM144, LIMCH1, ANXA3, NSMAF, FKBP14, APBB2, SCAI, KCMF1, RPS11, STX3, CDC5L, PMEPA1, G2E3, NFKBIZ, PRPF31, ANPEP, MATN3, RFX6, HAUS6, SRGAP1, CSHL1, ZNF680, P3H2, PWWP3B, ARHGAP19, CTTNBP2NL, KAT2A, SEC24D, DLK1, MAMLD1, AGXT, EIF5A, PUS7, ANG, TNRC6A, CAMK2N1, CALML4, SLC26A3, ARPC4, SCARB2, CDC6, SFPQ, BAX, NEMF, COL7A1, GRB2, CHI3L1, FANCD2, PRP4K, SELENOO, TAP2, UTP25, VASH2, WDR43, PRKCH, ABHD13, CTHRC1, AVEN, LY9, CLRN3, GPR157, RPL27A, THEM4, SLC20A1, C6orf62, TRIP13, AKAP10, GTPBP4, PSME4, RNASEH1, FRAS1, CD44, RSRP1, RSBN1, TRAF3, MRPL19, IGF1R, RBM25, HNRNPDL, TPM4, ZNF678, EXOC6, ALKBH3, CDK8, MTFR2, CXorf38, SERPINH1, TNFSF10, PPP1R1C, MKI67, CHML, ZNF789, FABP5, DNAH14, PIK3C2A, NCF2, ATP6V1A, MVD, SCYL2, LUM, AURKAIP1, TAGLN2, SNAPC1, TRA2A, ZNF207, GLCCI1, NEDD9, ATR, ICAM4, FLRT2, FAM13A, SCN2A, F5, NFE2L3, PAPPA, STK17B, ZNHIT6, OSGIN2, GDAP1, YKT6, PLA2G4C, CAP2, ZBTB24, VSIG1, PIK3CA, YIF1B, GFPT1, MED31, METTL8, SFXN3, UFM1, WDR4, PCBP2, NTRK3, SPG7, MYCN, PREP, USP53, FANCM, FBLIM1, ABCG2, SLC25A24, QTRT1, CXADR, HSP90AA1, TMIE, CHI3L2, DFFA, SQLE, DLG1, B3GNT4, RFWD3, TXNRD3, RFC3, ANAPC10, HNRNPA2B1, DDI2, PTPRG, MAGEA1, PNO1, GPR143, BMP2, LARS2, GTSE1, TMEM39A, CD24, CPEB4, SPATA33, OBSL1, CDC42, EARS2, PDIA3, DUSP6, CHORDC1, NFKB2, RABL6, MDN1, TIMP1, ODC1, ZNF700, GOLGA3, PILRB, MSX1, EBNA1BP2, ERCC8, RSRC1, ZNF146, ADISSP, GPC6, SEMA5A, AP2B1, LAD1, CFL1, DKK1, CRIM1, POLG2, CD58, FKBP4, RADX, MAP7, RAB27B, AFP, LSG1, RANBP9, CDK12, CREB5, WNK4, DCBLD1, HDAC9, CPS1, SHCBP1, OGFRL1, GNL3, EPDR1, UNKL, ALDH1A1, MCCC2, FLNA, SETD9, PRSS23, ARPP19, MTMR4, ID4, HNRNPU, KPNA5, CBX4, LARP6, USP36, IL32, PABIR2, TUBA1A, ANP32E, IKBIP, NPAS2, ATP10D, TRMT1, MDFIC, TUBB6, EPPK1, CELF1, HDHD5, TAF5L, KCNMA1, PSG7, STK17A, SPATS2, TMEM74, AKR1B1, MCAM, URB1, CD36, SERPINE1, MAX, INO80E, ATL2, MAVS, CCDC186, PHKA2, INA, KMT5A, DHX9, WASHC5, MAP3K20, PHLDA2, PANK3, ATP11B, DNAAF5, TPGS2, JAG1, HSPA8, SERPIND1, RAD23B, DCAF17, SLC25A27, HSPD1, CXCL5, TMPO, LRRC10B, NMT2, UBE3D, PLAGL1, PSMA7, NEK9, MYLIP, UBE2L3, SAA4, ILF3, RPL22L1, TNPO1, STAT4, CIDEB, TRA2B, IPO11, MIB1, RNASEH2B, NTN1, DNA2, PKIA, COL14A1, PPP1R37, S100A5, SEMA3A, MON2, KRT23, PFDN4, TM4SF18, ACTR2, S100A9, ANXA1, DCAF15, MACIR, CCDC50, RSF1, VEZT, HOOK3, DCUN1D4, BHLHE41, MIB2, ACTR3, GPR107, IKBKB, MPZL3, SLC7A6OS, METAP2, METRNL, AJUBA, HLA-DMA, HPGD, ZNF101, AP1S3, BMAL2, AGBL3, SLC60A2, GART, WDHD1, CCND1, ANKHD1, POLH, SLC4A4, SART3, RRAGD, H3-3B, PCBD2, CPSF2, SMAD4, KIF23, RPS3A, STAT1, CDK6, NAPA, IVNS1ABP, TRABD, LRP4, ARHGAP23, KRT8, YBX3, IPO4, NBN, C1orf174, IFT74, EIF5, HBS1L, ME2, DTNA, EXOC8, IMPACT, CAPRIN2, GABRA2, SLC22A7, DTD2, ME3, KDM1B, NAT10, A1BG, ACAP2, SPICE1, NFRKB, FOXA1, MT1X, SEC23IP, PHIP, ACOT11, MEAF6, GSR, NOL8, THAP1, RABGGTB, MCM4, PSMB10, SUN5, CEP57L1, SLK, TEPSIN, DIAPH2, BAG3, FNBP1, CNOT3, ANXA10, HSPH1, BCAP29, TSPAN8, MYH9, PTBP1, MAP3K9, ENO1, PRPS1, TSPAN32, TAF1A, SNRPA1, NOP16, RELN, UBE2M, VCPKMT, SLC25A16, AGPAT5, NEK2, SIX1, FBXO45, RNF14, RAD18, ADIG, MSANTD3, CTNND2, NDUFC1, LTAP1, SESN3, RGCC, TMEM259, SLC45A3, TNIK, DNAJC2, MAF, DZIP3, DNAJC16, UBQLN1, HSPA4L, SENP3, IL18, TPM1, PGC, SH3BP5L, SLC15A4, SKP2, EAF2, CSTF3, ANKRD1, LOXL4, H2BC21, SH3GLB2, CENPF, RIMKLA, PDCD6IP, TMED5, HS6ST2, MUC5B, IL17RD, WAPL, RBBP6, NSFL1C, PALMD, CP, MAGEA6, RPL38, MAPKAPK2, TMCC1, MTA2, XRCC4, SQSTM1, N4BP2L2, ZNF267, FOSB, LRRFIP1, ENSA, TSR1, ATOH8, DNAJC10, MRTFA, GK5, ITGB1, TNPO2, SEC14L2, RUFY3, CTSS, CARD9, DCAF13, GFRA3, GOSR2, MTAP, GLIPR2, DIXDC1, ZNF33A, ABHD12, BRWD1, RPL37, SAP30, FIRRM, SPART, CXCL8, PLXNC1, SLC1A7, SPIRE1, CLIP1, EIF5A2, PLRG1, DDIT3, SEL1L, RAP1GAP2, LSAMP, MYO10, APOM, MAZ, NPW, TCTN2, HABP2, HSP90AB1, RNF114, PKLR, LACTB, ZNF805, CHD2, NRBP1, NAA15, GPATCH4, CXCL1, HABP4, WDR75, PARVB, KAZN, HPSE, MTCL1, MIPEP, ADH6, PTPN11, MND1, EIF4G1, NEMP1, PSME3, RBM17, HPD, NPNT, TTLL5, LLGL1, GOLGA8A, RLIM, NLK, PHLDA1, RFC5, PIEZO1, EBP, FAM76A, CHST9, FBXO40, RDH12, WDR5, PGK1, MMP11, NABP1, HNRNPA3, BOP1, PPFIA1, RBM48, MAP3K7, ZNF385B, BLMH, GIT2, GPD2, AREG, NES, SLC12A2, MTO1, ANAPC7, UBASH3B, CAPRIN1, MYOF, ACOX1, TMEM192, TMEFF1, HCAR3, ARAP2, LYAR, CAVIN2, TMEM45B, NACC2, NYNRIN, AKAP19, GNL2, CBFA2T2, RIT1, FXN, CERS6, FRK, STX16, CFB, PRKAB2, USP24, POGK, TFB1M, C8orf33, RPLP2, GUCY1B1, IDS, FUBP1, CYP1A1, SAMD4A, AOPEP, RPS24
